Gene lists read by software from the paper's tables and supplementary files (Rummagene). Names were converted to human gene symbols, whatever the organism studied; row order is not kept.

Genes (2144): LGALS8, WFIKKN1, REEP2, GPR158, PHGDH, EFCAB13, ANKRD36, ATP5MC1, PRPF39, TRIM28, BST2, COX4I1, NRN1, ING1, NXF1, MAP2K3, PNMA2, SIK1, EIF3K, MYL9, SNRPB, RPL23A, PSMB10, DYNC2H1, MXI1, ZNF391, SEC61B, GOLGA8A, ZNF224, C19orf18, ZNF33A, CFAP65, EMC8, RABAC1, GPATCH2L, PPDPF, TMSB15A, NAPRT, PQBP1, SLC3A2, CHST12, KCNQ4, CDC37, RHOV, FAM156A, SRP19, CARF, LCN2, SYTL2, LRRC45, ALPP, CDK5, ZNF808, LAMTOR1, GPM6B, CMC2, FNDC7, FLNC, GJD4, CIAO3, DAD1, ANKRD30B, RPL38, SEMA4B, COX7C, NDUFB2, SPDEF, TMEM81, PGP, PCDH10, HEG1, POLE4, TMC4, CHCHD2, MYG1, CCDC167, PPIH, FAM90A26, TECR, TSLIG1, CXCR4, CCNE1, TXN, TBCB, CAPNS1, ZNHIT1, LGALS9, OPALIN, YIF1A, CENPM, SPAG7, CA12, C1orf122, NAA10, TRPM2, SCAND1, BCL2L10, GSTT1, PRDX1, LRRK2, PSMC4, PAM16, KDM3A, WDR11, HSPE1, BFSP1, COX7B, MCOLN1, LPP, SAMTOR, UQCRH, MRPL4, LSM6, NDUFS4, PFKFB2, KRTAP2-3, RNASEH2A, EXOSC4, RPP14, GCNT1, ZNF12, ZNF302, RABEP2, NR5A1, EPM2AIP1, GOLGA8H, BTBD8, NPAS1, TRAPPC1, STC2, PSMB3, CTU2, HIVEP1, RRP7A, TCP11L2, GPS2, TENT5C, PCDHGA1, PLEKHG1, TAT, PRR19, TMEM222, ZMYND8, RPL23, NBEAL1, UBE2L3, CCDC81, NR4A1, KCNB1, CKS1B, C19orf38, SLC25A25, MOSPD2, SERF2, RNF25, SOD3, TMEM53, NOC4L, EEF1D, OTUB1, S100A4, COX17, FAU, HBEGF, IPMK, PRKAA2, TMED9, ZNF33B, PSMB1, ECH1, SRPRB, EZH1, LDHC, QTRT1, MBD5, H3C10, RRP1, MC5R, TMEM217, ZNF93, TSPAN11, LMO7, SACK1B, SMDT1, IGF2BP3, ST6GALNAC2, KDM4B, NUDT14, MRPL32, H2AC8, GPATCH4, STK11, EGFR, NUDT1, CD52, PSMB4, DSG2, BOLA2, RHOD, RANBP1, ARK2C, PIH1D1, MFAP2, RSF1, ATP5ME, SDHAF2, RPL17, RBM4, SWT1, AZU1, DEFB103B, CD81, GJC2, SLC25A19, CCDC106, TMEM119, MCTP2, MYL4, DNLZ, ELAVL3, CRABP2, TRIQK, MME, EPAS1, KCNJ4, WDR25, H2AZ1, MRPL11, TMEM25, ATP6V1F, TCF15, OCIAD2, ALPK1, RPUSD1, TYMP, TAX1BP3, SLC25A10, COPRS, ZNF580, NEUROD2, CCDC124, RPL29, SLC25A18, ZNF624, ZNF737, CENPW, APRT, NDUFA12, AOC3, HACE1, ANKRD36C, SSNA1, SHBG, DLL3, RPL7A, TNS4, ZC3HAV1L, NRTN, ANKRD54, DEPP1, TMEM175, PTER, NPM3, PCMTD1, RPS13, ISOC2, BABAM1, RARRES2, FDX2, TMT1B, SNCG, ZNF665, RPS17, ZNF112, ACAP3, CUBN, CYC1, HILPDA, SNRPE, KHNYN, ARHGAP11B, HOMEZ, TXNL4A, NHERF1, MARCKS, ZNF514, CTXN1, EEA1, ORMDL2, RPL36AL, PTMS, U2AF1, RNF223, NUBP2, CITED1, SCAMP1, RBM42, COX16, KNTC1, H3C2, CITED4, FUOM, HMCN2, SLIRP, FAM120C, ARFRP1, UBE2D4, RPA3, RPLP1, PAFAH1B3, LENG8, F12, CA11, LRRN4CL, PLCH1, KPTN, ATP6V0E2, TSPAN2, EXOSC5, RANBP6, PLAAT4, GNB2, DDIT4, DGCR6, USP28, CLTB, ANAPC11, NUDC, RBMX2, TCAP, GINS2, CDC25A, CTU1, GMPR, NBPF11, C9orf152, PSMA5, BYSL, NPFF, IL1RAPL1, H2AC18, NHP2, COA6, DPM3, DPM2, STUB1, FRG2B, RPGRIP1L, PFDN5, TBL3, CPT1C, SLC39A4, BNIP3, FAM229B, ZC3H10, MRPL38, ATP1A2, KRT81, CD2BP2, ID3, GSTO1, CHLSN, CDK2AP2, MCAT, H4C5, ZNF727, MRPL23, VGF, GTPBP6, NEBL, THSD7A, NPC1L1, PLPP2, DDIT3, COMMD5, MRPS2, IRF3, TST, RPS15, DNPH1, MRPL28, MNMIP1, EGR1, PPP1R15A, PLA2G15, COX5A, PRMT1, DCTN3, WFIKKN2, NDUFB11, TMOD2, CHRFAM7A, NPPC, RPL13A, ABRAXAS1, ATP5PD, KCTD9, ATG101, RIOK3, KLF6, PRR5, BEST2, HUS1B, DCTPP1, PEAR1, NEDD8, MON1A, ZNF444, MANF, SOD1, RPL37A, LILRA6, PSMB5, MARCKSL1, ALKBH7, BBLN, ZNF716, NDUFAB1, ZNRD2, TRMT61A, GK5, MT2A, CCNG2, CCDC134, MANBAL, PTRH1, JUND, C15orf61, ZNF525, GRAMD2A, RAD50, ZNF548, CEBPD, DHRS4L2, CEP250, TNNT1, LCOR, NDUFV1, TPRN, RAD52, FBLL1, ABCA1, SSBP4, BTF3, H2AC14, NME1, RPLP2, UBXN1, MRTFB, TCEA2, ZNF561, MIA3, ITGAE, INO80C, PLEKHA2, NDUFS6, CAMK2N2, TP53AIP1, FAM43A, CKB, VLDLR, CHCHD1, CD1D, ACTR3C, ENKD1, NDUFS8, FUT3, CDC26, H3-5, UBB, NUDT22, TEDC1, MYZAP, SVBP, GFOD2, PPP1R36, KLHDC4, LRP1, MATK, MTMR11, TELO2, COX6C, CFAP47, PTAR1, HAPLN3, CREB3L2, HEXIM1, MRPS24, TMEM47, IFI6, S100A2, MRPL2, ATP5MC2, TMPRSS12, NOPCHAP1, NAXE, RANGRF, TTC36, N4BP2, DPF1, KHK, MLST8, ACOT7, MRPL33, NDUFA7, MRPL58, RPL39L, IREB2, ZMYM3, CD14, HEXD, TMEM87B, CILK1, ZYX, MRPL21, PRCC, TOR3A, RPL22L1, ITPKA, POFUT4, IHH, MRPL46, ILKAP, NANS, WDR74, NICOL1, DCXR, ATP9A, PRADC1, POLD2, RPS15A, PTOV1, ZNF827, RPL6, RPL35, POLR1C, ECHS1, TMF1, SGF29, SNAI1, TOMM6, TMED3, DCPS, BOLA3, SELPLG, GPHRB, C19orf25, DARS1, CD79A, RPL28, NEURL1B, DYNC2I2, COL4A3, SDSL, SSR4, IGFBP6, CERS1, SSTR2, MSTO1, ADM5, GPRIN2, TMEM205, FNDC10, SARNP, MIDEAS, BRI3, SYCE1L, PUF60, FDXR, SWI5, SLC1A1, CAPG, NDUFB3, SDR39U1, CGB1, BCL7B, SNRPF, PSG6, CCNP, MCM7, HMOX1, RPL26L1, ZNF771, RFX3, NSUN5, AHNAK2, TRMT2A, JPT1, ADORA2A, BIRC5, SCAMP3, ITPA, LGALS4, PGLS, COPS9, POLR2E, DBI, MT1X, PRDX5, SSBP1, PHB1, TIMP1, PER3, TXNDC17, ATP5IF1, ZGLP1, ATP6V0B, H3C14, LAG3, GDF1, ZNF841, MRTO4, PLAGL1, TMEM86B, CHMP2A, CYP3A5, RPP25, ZNF860, ZNF429, MZT2A, C12orf57, TNFRSF6B, COMMD1, RUFY2, SSR2, TFEB, ATP6V0D1, LGALS1, CEACAM19, WDR18, FIBP, JRKL, KCNK7, CHCHD10, RPS27A, MLH3, VAMP8, APC2, JTB, ARHGDIA, NUDT17, GSTP1, BLTP1, SLC67A1, UQCR11, PAG1, SH3BP2, ARL9, THOP1, XRN1, TLE5, TRIP11, ZFP3, ZSCAN30, CEP112, CRYAB, YJU2, ELOB, LAGE3, SIVA1, TVP23C-CDRT4, TMEM256, TBC1D32, H2AJ, GSDMD, CENPV, NDUFAF4, MAGIX, VASN, ZNF610, SRA1, CYBA, RAC3, RNF7, MAGOH, POLR3H, POLI, COXFA4, UBALD2, TRAPPC2L, ARPC1B, SETMAR, MGMT, ARHGDIG, TP53INP1, SPHK1, PHC3, CLTA, NRGN, GPR173, PCDH17, RUNDC1, ACD, ANKS3, CDC34, ADD3, FNDC3B, ARPC4, SWSAP1, FHAD1, FBXL15, NPC2, ENDOV, BCL7C, CLDN22, DIAPH2, ZFAND2B, SFT2D3, MRPL12, TMEM179B, TBCA, H4C3, EIF3G, ETFB, REM2, CKS2, ZNF114, ANKRD26, CEBPB, ANO8, NDUFB9, MACROD1, ANTKMT, LENG1, TALDO1, AMT, PFDN6, FOS, IFT43, S100A10, DICER1, CLMB, POU2F2, SLC27A5, SLC25A36, VPS13A, ATF3, H2AC4, LTN1, ZNF479, DTYMK, EN2, GLI2, GFER, TOMM7, ZGRF1, PINX1, CD99, B3GAT2, DACT3, MAFA, GCNA, ATP5F1D, NDUFS5, EGLN3, COX14, PXMP2, OXCT2, S100A14, RPS2, DENND4C, SLC33A2, ZDHHC24, TRAPPC6A, NOP16, BCL2L12, ZFC3H1, C6orf120, HNRNPAB, ZMAT5, GAS2L3, LSM3, UBE2S, NOP2, GADD45B, RPL19, COX7A2, MPND, PRR7, SMCO2, NDUFA6, ITGAM, MRPL57, SNRPD3, UCP3, NABP1, RPS8, SLX1B, TFPT, DAPK3, RPS12, NFKBIA, SNX33, APOL2, CXXC1, PTS, PRSS3, COTL1, BAAT, KLF7, SNRPC, PEMT, GLRX5, CHMP6, DEXI, NAA38, TNNC1, CREBZF, ACTA1, SNRPG, PSMB6, PIN1, HLA-DOA, MRPL41, SLX1A, OST4, COXFA4L2, PSMD9, SLF2, NDUFS7, CENPC, ELF3, COMMD4, ZNF787, DLX2, EDF1, MRPL27, MAFB, F8A1, KLHL9, SLX4IP, PGF, C1orf116, SLC25A33, POLR2L, RPS6KB2, MTUS1, PLOD2, TRIR, UQCRFS1, LUC7L, CD109, GARIN4, ANLN, PPFIA4, NDUFC2, ZNF43, RRP9, TNNT2, PSMC5, H2AC19, DDN, CYSRT1, TMEM11, YIF1B, PLEKHJ1, KRT18, ZNF605, PPP4C, INTU, PDCL3, CCDC18, GPR35, TMED8, RBP7, GABBR1, BNIP5, POLR2J, SFN, MIA2, RPS20, ARL3, ZFHX4, WRN, TENM1, PPP1R27, UQCRQ, MMAB, CDKN1C, RNF181, PREX2, PPP1R3F, HOXA13, AP2S1, MICOS13, TXK, RGS16, SLC34A2, PIK3R3, DHRS4, POLR2F, PTTG1, AARSD1, RPSA, BOLA2B, SERTAD1, NR2C2AP, MAF1, RPS6, ZNF546, RBM12B, UQCC2, CCDC14, BORCS8-MEF2B, ITGA2, IMP4, CCDC9B, RHPN1, ZNF845, CSNK2B, UQCC5, SELENOW, TRAF5, MRPS11, FRRS1, COQ4, ZBTB41, NOSIP, MRPL34, TRPC1, DOK7, SSPN, COX7B2, OTOA, DYNLT2B, RASSF4, RPL27, ZNF519, DDT, BBS12, PTRH2, FES, MRPS15, FAM89B, RPS7, TBC1D8, ADRM1, SPRY1, CRYBG3, WSB1, SEC14L4, RPL30, GADD45A, SAMD1, RNASEL, MIGA1, SAFB2, CFP, NPTX2, RNASEH2C, S100A16, ORAI1, ALMS1, ZNF471, HIGD2A, RPS11, FAM174C, BRMS1, IFITM2, MRPL14, MEP1B, SEMA4G, GALK1, PRSS36, THOC6, MRPL53, NME1-NME2, MAD2L1BP, NDUFAF8, TTBK2, IQCN, RPL13, RPS18, DNAH6, H4C2, SLC25A1, AREG, NDUFA3, KRT10, TRAPPC5, RPL36A, EGFL7, PSMA2, SLX9, MRPL51, TMEM147, NDUFB10, RPL32, RPL34, PGAP4, STON1, BRD10, ZNF223, RFPL4AL1, TMA7, HES1, TTC24, COX8A, AIP, H3C4, ECSIT, UROD, RPS16, TBC1D3G, CCDC137, OVOL1, LYPLA2, E2F1, ZACN, APOA1, IFT80, FEM1C, RNASE4, UQCC3, NAA60, PSMA7, CYSTM1, TIMM50, SPEM2, PSG8, EIF6, PUS1, NOL12, FIS1, LNPK, WDR46, IFT74, ZNF197, ACVR2B, RASSF2, TBCK, CRMP1, ATP5MF, DRAP1, LYRM4, SELENOH, FAM167B, ELP6, VPS28, DYNLL1, SNU13, GBE1, FAM13A, RRS1, RHOG, DYNLRB1, ATP5MG, SMC5, RBM43, CAVIN1, SLC2A9, SPTB, RPL11, NME2, NENF, CFAP97, FRAT2, WASHC4, MSANTD3-TMEFF1, TRPA1, GP1BB, ZNF676, ZNF503, ABHD18, DGKH, GNB1L, H2AC13, ZNF680, EGLN2, NPIPA7, EVPL, PTGES2, C1QTNF9B, PPP1CA, MRPS21, PLEKHO1, IL4I1, STARD10, FBXL6, HPS3, GAB2, NUDT12, H1-5, CCDC191, OSR2, COPS6, ATAD3A, NUDT8, BACC1, NRARP, STOML1, SOCS1, RPS28, SLC2A12, CHURC1-FNTB, TIMM17B, C1orf35, LAMTOR2, HLA-B, PARD6A, ZNF688, MAP2K2, ASCL5, MGA, MTHFR, SCAPER, RPS21, SDCBP2, GOLGA1, CCDC28B, COMMD6, DCAF8, ARRDC3, AKAP12, TTC9B, DAGLB, TMEM160, ITCH, SLC39A3, FBXW9, ATP5MJ, DIXDC1, RPL21, ZMYND19, FAAP20, H3C3, SPICE1, ARFGEF3, MRM1, TMEM161A, CEP192, SNRPD2, FKBP2, GOLGA8O, INTS15, ATF4, PDF, HAUS6, CIB1, MPZL2, AURKAIP1, MSRB2, AURKB, NEXMIF, WDR77, PPP1R14B, AMPD1, GCK, MED19, EMC10, RTL10, METTL1, TXNRD2, PYGM, C19orf47, ZNF558, PSMG3, CFL1, RNF169, MTG1, EIF3CL, CYB561D2, PCDHGA8, FOXQ1, PLXNC1, TUBA1C, FKBPL, TAF13, RPS25, MTX1, MRPS7, NDUFA8, ENDOG, CTDNEP1, SMC1B, SERF1B, ATP2B4, FOSB, SIL1, TXNIP, R3HCC1, GCM1, ICAM5, HSCB, ZNF311, ATXN1, MRPS12, VPS72, NDUFA2, ZBTB25, MRPL20, CCDC110, GET4, SALL2, ANAPC15, RELB, DEFB103A, FXN, BHLHE40, IFT70A, CCND3, BUD31, ZC3H6, DUSP2, DNAJB14, GOLGA6L4, GRIN2C, LSM1, NDUFA13, ATP5F1E, MRM3, DYNC2I1, CSPG4, KDM4C, AKT3, EMP3, FAM50A, DUSP6, MAP10, KBTBD7, EXOSC6, ZNF296, RPL10, AMPD3, PFN1, ZNF837, ZNF397, LRRIQ1, PRELID1, ISL2, TNFSF11, CEP295, RPL31, TMEM158, BAG1, ACTC1, ANKZF1, SURF2, SLC16A10, RPS14, ABHD17A, S100A6, RCN3, UQCR10, ALG1, FLAD1, NAT14, PTPRB, ZDBF2, PDE4C, EGLN1, GADD45GIP1, CAPRIN2, MUCL3, ISL1, CDC42EP1, MAD2L2, RBM8A, UFL1, TIGD3, CTTNBP2NL, CCDC15, STX8, TTLL7, FMN1, NDRG1, UQCC4, ZNHIT2, PABPN1, TNFRSF18, PHLDA2, JMJD4, CFD, USE1, YOD1, ANKRD2, GPX4, HOMER3, GRWD1, BATF3, ADAM10, PPP1R3B, BAX, DOHH, MOB2, PAN2, SPATC1L, SENP7, HHLA1, PMVK, AGO4, POMZP3, FBL, CABP7, C16orf95, KIF15, EMC9, RPL7, BIRC3, TRERF1, IDI2, EBNA1BP2, ZFP62, NDUFB8, IFITM3, HELZ, NDUFB7, CHML, NTHL1, RPL35A, GABARAP, ANKRD39, MPDU1, TUBA8, APOL1, ESPNL, PLEKHA5, DMTF1, KLF12, TP53RK, SNF8, TMEM219, FERMT3, VIL1, RPS23, ZNF678, SELENOM, PFKFB3, SNRNP70, MICOS10, MRPL52, ANKHD1-EIF4EBP3, SELENOK, ATP5PO, UQCRB, ALYREF, RGS2, PSME2, DOCK11, GCAT, MSLN, MICU3, SOX9, GPRASP1, JMJD7-PLA2G4B, IL17F, CCS, LMLN, CIMIP2A, CST3, CCL28, CSKMT, ZKSCAN7, ZNF107, ZBTB26, BCAS4, NPHP3, RRP12, MVB12A, BRAT1, DNAAF9, FLYWCH2, TBC1D10C, COA3, ARID3A, CAMTA1, LHX4, HCFC1R1, ZNF791, CD320, SPANXD, RP9, MOBP, TSPO, FGD6, WDR83OS, HLX, CD63, GAR1, B3GALT6, APOE, PYM1, RCE1, UBXN11, PFKFB4, SPACDR, MSRA, AKAP11, NTMT1, SH3PXD2A, MSX1, CHRNA10, SRM, ALKBH2, TXN2, PDRG1, BEST1, RPL39, NBL1, MCM8, BRWD3, COMTD1, FNIP2, DUS1L, KCNIP2, CHAC1, PSENEN, ZNF593, BANF1, WTIP, ACER2, ZKSCAN8, CRTAM, MRPS34, BNC2, MYLK2, MDM4, PRPH, IFITM10, NDUFA11, RND1, RPL24, ECI1, EDN1, PRDX2, TICAM2, MYO9A, ZNF780B, IER3, ZNF254, SAT2, MMP25, C19orf53, CXCR5, SCO2, STARD9, WDR83, NR1H4, COX6A1, ADISSP, ADIRF, COX5B, NDUFS3, TIMM17A, EPPK1, POMP, RPS19, ZNF681, ARHGAP9, ATP5PF, ATRX, SCN2A, CORT, FRMD4B, CCDC86, TMEM208, PPIA, GPR135, TRAF4, RILPL2, RHOC, SF3B5, POP5, PLEKHG3, S100A1, NUPR1, ARF5, HMOX2, HEATR5B, SEC16B, GEM, FXYD5, RACK1, CHCHD5, ZNF616, TAGLN, PPIB, WRAP53, EXOSC7, MCRIP1, GYS1, ENO2, TMEM141, TRMT1, EFNA3, CIAO2B, LOX, NMRAL1, RPL26, GPR146, PRR22, RPP21, IER2, H2AC17, PTRHD1, TAF10, RDH10, TUBB4B, VCX, ACSM1, FOLR1, C8orf76, MDH2, EEF2KMT, SERPINC1, RAB5IF, WDR4, BNIP3L, B9D2, RPS3, ZBTB20, PKIG, FTL, KAZALD1, NFKBIB, CUEDC2, RBX1, KLF8, B3GNT9, ZNF280B, IFI27L2, NT5C, TIMM8B, AKR1B1, MYL6B, INAFM1, HAUS7, RPS5, GNMT, KMT2E, BAMBI, NATD1, PHF5A, TUBB2A, POLR3K, MTR, AK4, HSPBP1, MVD, MTX3, HSPB1, IFI27, TSSK3, ICAM2, SLC2A1, INSIG2, NOP10, ZKSCAN1, RRP36, PDE5A, SLC39A10, GMPPA, ZNF160, ZNF34, ZNF414, MIIP, SLC52A2, FABP5, OVGP1, MIF, CDKN1A, YDJC, ELOF1, SPEF1, NPDC1, ZNF765, IFI35, MRPS26, STAP2, USP27X, VEGFA, KRTCAP2, HBA1, SPI1, TTI2, SMPD2, ERP29, RPL10A, SAP18, MRPL55, UBL5, MCRIP2, POLD4, SDHAF1, PPP1R1B, CFAP70, AKR1C1, SDF2L1, GPR137, CILP, IL11, PIK3CA, CHCHD6, SPG11, GNGT2, UBE2M, SCAI, ATG4B, YEATS2, RHBDD2, PUSL1, MRPL22, TGFBR1, CDC20, CEP152, FABP6, RNF207, BIRC7, HINT2, GDPGP1, MPG, PPP1R3C, KANK1, TPR, H1-2, CNPY2, ADAT3, THAP7, COL4A4, PGBD5, PRR14L, SNURF, TAC3, IER5, H3C8, PSD3, RIMBP3C, ZNF292, FKBP8, POP7, CMTR2, RPS26, DEMA1, FAM47E-STBD1, ZNF736, BSCL2, ECE2, NDUFB1, BAZ2B, GOLGA8B, TTC21B, KCTD11, PIK3IP1, VMA12, CORO1A, ZNF300, ZNF37A, CAMK1, SS18L2, SLFN5, UROS, H2BC11, CCN2, GTF3C6, UBALD1, RPL41, TMSB4X, SAMD12, DNAJA1, ALDH1L2, LEPR, MBD3, S100P, DNAJC13, ZNF181, ZBTB37, SGK1, ABHD12B, BORCS8, RORA, EMG1, ZNF449, ZNF780A, ADGRL3, PRPF31, PSMB9, GBX2, CSF3, GPBAR1, MSR1, HINT1, NDUFA1, POTEC, AAMDC, RPL8, PLEKHS1, EGR3, CKAP2L, TBC1D3F, ZNF608, MDP1, METRN, B3GNT5, SAA1, GUK1, NHERF2, TNF, B3GAT3, SH3BGRL3, RPL18, CCDC13, WIPF2, SIGIRR, LRIG2, ZNF358, UBE2J2, HMGN2, RFXANK, BICD1, ARL6IP4, VWCE, TREX2, BAD, ESAM, EPHX1, CARD9, TEX264, UPK3B, BBS10, FUT5, HES6, MYDGF, MPV17L2, ARMC5, NDUFB6, ASGR1, TIMM44, ZNF337, GSTO2, MZT2B, TIMM13, LURAP1L, IFI27L1, LSM4, AKAP8L, GJA3, PERM1, TMED1, DMAP1, MYSM1, TSC22D4, ATP6V0C, ISG15, DMXL1, PLEKHH1, SMCO4, COL3A1, MYO18A, SLC66A2, GPX1, ATAD3B, RHBDD3, SLC35A3, BRWD1, HP, ARMC7, SAMD9L, CCNT2, DDRGK1, RPS24, TSR3, ASB14, ZNF280D, MTMR4, PACSIN3, TEC, TENT5B, TMEM238, S100A5, CCNQ, TMSB10, G0S2, SURF1, AKT1S1, LSMEM1, GADD45G, H3C15, ARC, P4HA1, TMEM54, PMF1, IMPG2, FEN1, CCDC12, DDX39A, DPP7, NELFE, DDX56, PSME1, PSPN, FSBP, ATCAY, PJA2, PMF1-BGLAP, DHRS7B, LCAT, TRMT112, ALKBH6, RANGAP1, PDGFB, CAVIN3, TIMM10, WT1, EVA1B, SIX2, CCSAP, LSM10, RPS29, CA9, CALY, BTN3A1, CRIP2, ARMC12, TMOD1, ANKRD18A, ARLN, ZNF658, BLOC1S1, TK1, LAMTOR4, SNRNP25, DGCR6L, AQP3, COX6B1, KRT8, ZNF615, TSPAN4, METTL26, CLDN6, FSD1, NQO2, C2orf72, CDK11B, RPL18A, GCC2, IQGAP3, DGUOK, PSMD4, CFAP44, ZNF701, CUTA, NUTF2, MALSU1, REX1BD, SSU72, ALG9, SYNGAP1, SGTA, DIP2C, TRIM56, MINDY2, MED27, PLAG1, PFDN2, TSSC4, SYCP2, ZNF594, ARL10, NFX1, AGTRAP, LY6E, GPR83, S100A3, SCNM1, BUD23, KIF9, HEXIM2, RFPL4A, RNPS1, KCNK5, ZNF813, DOCK7, LRRC3, CSRNP1, RAB3GAP2, MRPS17, PCSK1N, RAB8B, MIB2, RNASEK, GNG11, UTP11, ZNF836, ZSCAN1, P2RY11, NNMT, OSGIN1, MRPL36, COPE, OAZ1, ST20-MTHFS, FXYD2, LSM7, DNAH1, LMAN2, SAMD9, STX10, SAC3D1, ZNF428, ZNF470, ARL2, TMEM258, STOX2, PLIN2, CISD3, MIB1, RPS4X, CHD9, HSPA1A, AEN, POF1B, FSD1L, CLEC11A, BBX, SRRM3, CEP290, ID4, LSM2, LY6G5C, GNG5, TXLNB, PIGA, SEC31B, AP1M2, NME3, HBQ1, CCL20, FAT4, ZNF395, PARK7, NAV1, ZNF221, LAMTOR5, RPLP0, KGD4, EIF4EBP1, RPL27A, PCDHGB3, CNTRL, DND1, HSD17B10, ZNF526, KCTD17, TOMM5, NUDT16L1, KRT4, SELENOO, TLR9, JOSD2, CST6, TPGS1, DUSP23, RASD1, CGAS, CIB2, PITX1, F3, UXT, DECR2, RPL36, WDHD1, H1-0, A1BG, FRG2, RPS10, ZNF703, CMTM4, ARL16, PARS2, SLPI, TCAF2, MYL6, ID2, WDR72, MEA1, THAP3, DUSP18, HSPA1B, MDFI, RPS19BP1, TEDC2, FRG2C, GZMM, CLEC2L, BNIP1, H2BC12, SNRPD1, MRPL54, ETHE1, NKTR, H2AC12, PAXX, EMC6, MMP17, HMMR, HBA2, POLR1H, RASL11A, ROMO1, BCAR1, ATP5MK, PET100, CKLF, CARMIL2, DNAJC25-GNG10, ASB2, VPS13C, ZNF441, LKAAEAR1, PSMB7, CHMP4A, DTNA, SEPSECS, TAS2R5, NCAPH2, CRELD2, POLR2I, N4BP2L1, MRPL47, OVCA2, NOP53, ZNF511, GALR2, STC1, IFI30, ITGB6, PNP, CPAP, MRPL24, RPL9, ALG14, DSC2, CREG2, ARHGAP45, INO80E, KIAA1586, TMUB1, UBL7, FASTK, MEF2B, MRPS6, EIF4EBP3, FNBP1L, HRAS, FAM222A, PHKG2, ELAPOR1, ZSCAN20, ARPC5L, LUC7L2, RIMKLA, TRIM43, CCDC85B, NANOS3, FGD4, ATOX1, NXT1, ASPSCR1, DLL4, H2AX, CENPS-CORT, ASRGL1, HK2, RFNG, S100A11, IFT81, PHPT1, EBPL, PDCD5, ZNF382, ST14, FOSL2, SACK1C, CNPY3, NDUFC1, PPCDC, PABPC4L, SLC25A39, ZMAT1, ATP6V0E1, GAMT, PDK1, DDX53, IL32, PLAAT3, ZNF572, AGPAT2, ALG10B, C19orf33, KIF20B, PDZK1IP1, ZC3H12A, RBM38, S100A13, ZNF117, TBC1D30, TP53I13, RPS3A, PEX16, RPS9, UACA, AK1, DUS3L, PYCR3, NHLRC2, TMEM31, PNISR, NOP56, ZMYM1, UBA52, PEX11G, FOXD4L1, TAF6L, TPM2, GPAA1, DUSP15, ZNF91, MRPL40, GTF2H5, WDR88, OAZ3, POLK, TAF1, CLMN, ZNF396, MAL, RPS27, AMH, NSMCE1, ENHO, ZNF729, DOCK5, NDUFAF2, PSMC3, SCARF2, CHD6, FOXJ1, MAML2, BTAF1, GCHFR, MRPS28, TARBP2, C5, GLRX2
Column: CNS-30-e14483-s001.xlsx-OGD_vs_NC-Symbol

Genes (269): TENT5C, R3HCC1L, ACAP1, LRRCC1, LCN2, TNS4, ERRFI1, KRTAP2-1, RCAN1, RNF39, ZDHHC11B, MMP25, VTCN1, PDGFRB, TENT5B, TBX3, NOCT, SERF1A, DYNC2H1, ZC3H12A, ADAMTS1, IRAK2, SLC35G6, TUFT1, FERMT3, OSR1, NAGS, GJB5, MIDN, HAS2, IFFO2, SASS6, NIPAL4, ZDHHC11, DISP2, FLRT3, TRIB1, TBR1, MROH8, GEM, NOG, EREG, FAM43A, ID4, CCDC71L, ZNF491, MAP2K3, PIERCE2, CFI, RASD1, CCN2, PAPPA, KDM6B, PCDH12, PTGS2, SMIM3, ANKRD1, SPDYA, HTR1B, FST, SPATA31G1, INHBE, SLFNL1, YOD1, SLC20A1, CPT1C, BTBD19, CFAP298-TCP10L, SNX22, BTG2, BCL6, IFFO1, CD83, SOX9, DUSP1, DDIT4, ZNF221, LRRIQ1, SLA2, CHRNA10, SERTAD1, CYP2D6, KRTAP2-3, KIF20B, LBH, ADRB2, TMEM221, OTOA, IER3, TMOD4, EDN2, ZNF878, ID1, CCN1, CFAP43, IL24, TAS1R3, EDN1, NBPF6, KBTBD8, HIC1, ZNF569, EGR3, FCER1G, SNAI2, GDF6, RASSF1, AEN, TCIM, JUN, OTX1, ZNF184, PRKAB2, CSRNP1, LIF, DUSP2, ACSBG1, SACK1B, ZNF624, ALPK3, NR4A1, TNFSF15, NFKBID, FSD2, CD274, PLK3, CCDC190, GPBAR1, ADAMTS5, FANK1, RBM43, ARL4D, CCDC110, SOCS1, FOXQ1, NUAK2, CXCL8, GJB4, ZFP36, CCDC15, CRPPA, C4B, PRELID3A, DUSP5, CENPF, PPP1R3C, NR4A3, RSPH10B2, PPP1R1B, CAMK2B, MAFA, KRT34, SEC14L5, CYSRT1, MC5R, FILIP1L, MAMSTR, NBPF4, SPRY4, NFKBIA, HBEGF, NR4A2, SLC10A5, CXCL2, DKK1, FSD1L, INHBA, OXCT2, EGR2, JUNB, FOSB, SOCS3, ARTN, GPR132, ATF3, CXCR5, CXCL1, TMEM158, KIT, FSBP, SERPINE1, NAALAD2, THBS1, NEDD9, SP5, OR10AD1, BRCA2, CCDC85B, SCHIP1, ARRDC3, DMRTA1, ZCCHC18, TSPAN11, ZNF836, ABHD16B, NOTCH3, MARS2, N4BP2L1, SLC13A4, KLF2, CATSPERH, UNC5CL, RGS3, FAM86B2, TMEM88, IL6, RASGEF1B, ZNF391, FOSL1, PTGER4, NFKBIZ, CFAP69, ID3, POU5F1, SLC8A2, CPXM2, TNFAIP3, DUSP4, DNAJC25-GNG10, CLDN20, ZNF615, FOS, H1-4, SAMD9L, SEMA7A, HEPHL1, EGR1, PYCARD, TNF, RGS16, SPRY2, SGK1, GNRH1, IER2, DEPP1, BDNF, HSPA6, CCDC87, GSX2, RND1, DYNLT4, BRF2, CXCL3, IL11, NLRP10, CSF2, HES1, ID2, UPF3B, UTS2R, MUC6, PLK2, LSMEM1, TAGLN, G0S2, MYC, AREG, SPRY1, SLC24A3, CCDC18, CLCF1, CCL20, CRISPLD2, KLF10, SSUH2, SPEM2, CDKN1B, ESPN, EGR4
Column: CNS-30-e14483-s001.xlsx-OGD-R_vs_OGD-id

Genes (279): EGR4, IER3, DUSP5, HEPHL1, FST, IL11, NAALAD2, DYNC2H1, TENT5B, GPBAR1, ZC3H12A, ARTN, SPEM2, LTB4R2, DMRTA1, PLK2, RGS3, BCL6, DUSP2, PLK3, CLDN20, FOXQ1, CFI, RBM43, LCN2, GJB4, GOLGA6L10, KIT, MROH8, NBPF6, SLC13A4, TNS4, MIDN, SERPINE1, G0S2, ZNF221, KLF10, PAPPA, SPRY2, MMP25, TUFT1, KIF20B, INHBA, KDM6B, JUN, LRRCC1, NOTCH3, ZNF615, OSR1, PCDH12, MC5R, LIF, ZNF184, NBPF4, SP5, CT45A1, HAS2, CFAP43, DISP2, DNAJC25-GNG10, TMEM158, CD83, CXCL8, TBR1, DYNLT4, IRAK2, ARRDC3, PRKAB2, FSBP, ZNF878, SOCS3, YOD1, SNAI2, ID1, ACAP1, CXCL2, BRCA2, PPP1R1B, GSX2, MAP2K3, HSPA6, HBEGF, TENT5C, TSPAN11, THBS1, CCDC71L, CD274, ASB3, LBH, NR4A3, ZDHHC11B, VTCN1, RND1, EGR1, TM4SF19, FSD2, BTG2, KRTAP2-1, IER2, MYC, IL24, H1-4, GDF6, SGK1, EPPK1, ESPN, RNF39, LRRIQ1, AEN, NOCT, SAMD9L, ADAMTS5, KRTAP2-3, TNFSF15, TMEM88, CCN2, NOG, ADRB2, CHRNA10, ADAMTS1, PYCARD, OXCT2, NEDD9, SLC35G6, GNRH1, OR10AD1, RASD1, FILIP1L, HES1, NAGS, ZNF391, NIPAL4, FCER1G, ZNF624, SERTAD1, CFAP69, CPXM2, INHBE, SOCS1, GEM, SLC24A3, CCDC15, CPT1C, RASGEF1B, IFFO2, CENPF, OTX1, CCL20, SLC8A2, CCN1, FSD1L, GPR132, LSMEM1, CRPPA, ANKRD1, SLC10A5, PTGS2, PIERCE2, ZDHHC11, UNC5CL, SNX22, EREG, CYSRT1, SMIM3, CSRNP1, FLRT3, SACK1B, NR4A1, CXCL1, ID3, KBTBD8, FOS, NFKBIA, MUC6, UTS2R, SEC14L5, DDIT4, FERMT3, SLC20A1, ALPK3, SEMA7A, BDNF, OTOA, BTBD19, ID2, ATF3, RCAN1, TCIM, FOSL1, NR4A2, ZNF836, BRF2, CCDC110, ERRFI1, H4C15, DUSP1, PDGFRB, SPDYA, TAS1R3, KRT34, SCHIP1, PTGER4, CRISPLD2, CYP2D6, JUNB, N4BP2L1, CXCR5, FANK1, CCDC85B, TAGLN, DUSP4, ABHD16B, CCDC87, MAFA, CDKN1B, EGR3, FAM86B2, MARS2, ZNF569, EDN2, SLA2, ZCCHC18, MSANTD3-TMEFF1, NAA60, IL6, PPP1R3C, RGS16, CCDC18, EGR2, GJB5, TNFAIP3, SLFNL1, ZFP36, CCDC190, TBX3, DEPP1, AREG, R3HCC1L, CAMK2B, ACSBG1, HTR1B, UPF3B, NDUFB8, NFKBIZ, TNF, CLCF1, SPRY1, ARL4D, KLF14, ZNF491, RSPH10B2, HIC1, CATSPERH, POU5F1, NFKBID, ID4, SPATA31G1, CXCL3, C4B, RASSF1, DKK1, FOSB, EDN1, TRIB1, SPRY4, PRELID3A, SSUH2, MAMSTR, NLRP10, NUAK2, FAM43A, SERF1A, TMEM221, SASS6, TMOD4, KLF2, IFFO1, CSF2, SOX9
Column: CNS-30-e14483-s001.xlsx-OGD-R_vs_OGD-Symbol

Paper: PMC11017417 (part 2 of 3)
